Gene lists read by software from the paper's tables and supplementary files (Rummagene). Names were converted to human gene symbols, whatever the organism studied; row order is not kept.

Genes (6): ABCA3, CACNA1H, CLEC16A, IL32, MSRB1, SOCS1
Column: v1.xml-Table_2-Gene_Symbol

Paper: PMC3074504
